Source: Rummagene, which extracts columns of genes from supplementary tables. Genes are given as human symbols even where the study used another organism, and not in the table's order.

Genes (28): CTNNB1, ICAM1, PIK3CA, CCL2, IFNG, TNF, RXRA, FGF2, IL6, PPARG, ESR1, CAV1, TP53, TGFB1, EGFR, HSP90AA1, TLR4, IL1B, MMP9, ALB, ABCA1, NCOA2, PTEN, STAT1, GSK3B, NFKB1, PTGS2, AKT1
Column: main.nxml-Table_2-Core_target

Paper: PMC12902230
